Paper: PMC8643040
Gene lists read by software from the paper's tables and supplementary files (Rummagene). Names were converted to human gene symbols, whatever the organism studied; row order is not kept.

Column: NRR-17-1240.nxml--Growth_factor
Caption: **Table 2**  Delivery methods for GFs that are the most important for regeneration of PNSVEGFFGF-2NGFIGFGDNFPDGFBDNF
Genes (6): BDNF, FGF2, GDNF, IGF1, NGF, VEGFA
